Gene lists read by software from the paper's tables and supplementary files (Rummagene). Names were converted to human gene symbols, whatever the organism studied; row order is not kept.

Genes (691): ABO, ABR, ABRAXAS2, ACHE, ACKR3, ACSF2, ACTL7B, ACTR2, ACTRT2, ACYP2, ADAM12, ADAMTS14, ADAMTS6, ADAMTSL1, ADCY5, ADCY9, ADGRD1, ADH1B, AFF1, AGAP2, AGMO, AHCY, AHNAK, AIF1, AKAP12, ALPL, AMZ1, ANAPC1, ANAPC4, ANK3, ANKFN1, ANKRD7, ANXA13, AP1B1, APC, APOLD1, AQP1, ARF3, ARHGAP15, ARHGAP18, ARHGAP24, ARHGAP25, ARHGAP26, ARHGEF11, ARID1A, ARID1B, ARID5B, ARL14EP, ARRDC2, ARSB, ASRGL1, ASTN2, ASXL2, ATF7, ATXN10, ATXN7L1, AURKAIP1, AXIN1, AXIN2, AXL, B4GALNT3, BAD, BAHCC1, BANF2, BAZ1A, BCAS3, BCL11A, BCL2, BCL2L11, BICC1, BIN3, BMP2, BMP4, BMP5, BMPR1B, BNC2, BTBD16, C10orf67, C11orf58, C14orf39, C2CD2L, CABLES1, CACNA1C, CADM1, CALCRL, CAMSAP2, CAPZB, CATSPER3, CCDC170, CCDC34, CCDC6, CCDC91, CCR1, CD109, CDH6, CDK15, CDK2AP1, CDK6, CELSR1, CELSR2, CES3, CGB7, CHD4, CIMIP6, CLDN14, CLIC4, CLIC5, CLMP, CLYBL, CMIP, CNOT4, CNTLN, COL11A1, COL1A1, COL1A2, COL21A1, COL6A3, COLEC10, CORO6, CORO7-PAM16, COTL1, COX4I2, CPEB4, CPED1, CPLX1, CPN1, CRADD, CRB1, CREB5, CREBBP, CRPPA, CSNK1G3, CTLA4, CTNNB1, CTPS1, CTTNBP2NL, CYB5B, CYBRD1, CYFIP1, CYLD, CYP19A1, CYP26A1, CYP26B1, CYP3A7-CYP3A51P, DAAM2, DAB2, DCAKD, DCDC1, DCN, DDN, DENND1A, DENND2B, DEPTOR, DGKB, DGKG, DHRS12, DICER1, DISP1, DLC1, DLG1, DLX5, DMP1, DNM3, DNMT3A, DOCK8, DOCK9, DOT1L, DPP8, DPYD, DST, DUSP5, DYNC1I1, E2F1, EBF1, EEF2K, EHD4, EIF3E, EMP1, EMP2, EN1, ENDOD1, EPB41L2, EPDR1, EPHA4, EPS8L3, EPSTI1, ERC2, ERG, ERLIN1, ERO1A, ESR1, ETFA, EVX1, EXOC3L2, EXOSC10, EYA1, EYA2, EYA4, FABP6, FAM110D, FAM111A, FAM168A, FAM174A, FAM227A, FAM234A, FAM3C, FAM9B, FAR2, FAT1, FAT3, FBLIM1, FBLN5, FBN2, FBXL2, FBXW4, FBXW5, FCHO2, FERD3L, FGFRL1, FHOD3, FLCN, FLI1, FMN2, FMNL2, FOSB, FOXC1, FOXK1, FOXK2, FOXN3, FOXO1, FOXQ1, FRMD7, FRS2, FRZB, FTO, FXYD4, FZD7, GARRE1, GAS1, GAS7, GFRAL, GHR, GJA1, GLDN, GLIS2, GMDS, GNG7, GNRH1, GORAB, GPAT3, GPATCH1, GPBAR1, GPC6, GRB10, GTF2I, H4C3, HAO1, HCN4, HDAC4, HDAC5, HECW2, HHAT, HHIP, HIPK1, HIVEP3, HLA-A, HMGA2, HMGCLL1, HOXA11, HOXC9, HOXD11, HRH1, HS3ST3B1, HS6ST1, HSPA4, IDUA, IGDCC4, IGF2BP2, IKZF2, INPP5A, INSC, INSIG2, IQGAP1, IRF2BP2, IRS1, IRS2, IRX5, ISL1, ISYNA1, ITGA1, ITGA9, ITGB5, ITIH4, ITK, ITPR2, JAG1, JAZF1, JUP, KAT5, KCND2, KCNE2, KCNMA1, KDF1, KDR, KIAA1549, KIAA1614, KIAA1671, KIAA2012, KICS2, KIF25, KLF11, KLF12, KLF2, KLF4, KLF6, KLF9, KLHL17, KLHL38, KMT2D, KREMEN1, L3MBTL3, LCORL, LDB3, LEKR1, LGR4, LHX9, LIF, LINC02210-CRHR1, LITAF, LLGL2, LMX1B, LNX1, LPAR3, LRFN2, LRMDA, LRP4, LRP5, LRP6, LRRC1, LRRC8C, LTBP3, LUC7L, MACF1, MAP2K2, MAP4K5, MARCHF2, MARK3, MATCAP1, MBL2, MBNL1, MC4R, MCPH1, MED13L, MEIS1, MEOX2, MEPE, MERTK, MGMT, MGP, MICA, MICALL1, MIMS1, MKLN1, MKX, MLPH, MMD, MMP14, MMP16, MMP2, MMP9, MPDZ, MPP7, MRC2, MRPS28, MS4A6A, MSH6, MSMO1, MSRB3, MTA1, MTCL3, MUSK, MYH9, MYLK4, MYO1A, MYRF, N4BP2L2, NAA38, NAB1, NAGLU, NAV1, NAV3, NCAM1, NDP, NEBL, NEGR1, NEK6, NFAT5, NFATC1, NFE2L1, NFIA, NFIC, NFIX, NGEF, NIBAN2, NOS1AP, NPR2, NRAP, NT5C2, NTN1, NUFIP2, NXN, ODAD2, OSM, OTUD4, OTUD7B, PALMD, PAPSS2, PCGF3, PCNT, PCNX3, PCOLCE2, PDE7B, PDE8A, PDGFC, PDHX, PELO, PEX14, PGS1, PHF13, PHF2, PHLDB1, PIEZO1, PJA2, PKD1, PKD2L1, PKDCC, PKN2, PKNOX2, PLAG1, PLB1, PLEKHM3, PLPP1, PLPP3, PLPPR3, PLXDC2, POLG2, POLR1F, POLR2A, PPARD, PPARG, PPCDC, PPM1H, PPP1CB, PPP6R2, PRELID1, PRKAR2A, PRKCE, PRKD2, PRKD3, PRPF40A, PRRX1, PRSS23, PRXL2A, PSEN2, PSMB3, PTCH1, PTPDC1, PTPRD, PTPRJ, PTPRZ1, PTS, PTX4, PXK, QNG1, RAB11FIP3, RAB11FIP4, RAB18, RAB28, RAB35, RAB5A, RAD51B, RANGAP1, RAP1GAP, RARB, RASGRF2, RASSF8, RBM5, RBMS3, RBPJ, RERE, REST, RFNG, RFX2, RGCC, RGMA, RGS9, RHCE, RHOJ, RHPN2, RIPK3, RIPOR1, RNF212, RPRM, RPS12, RPS6KA5, RREB1, RSL1D1, RSPO2, RSPO3, RUNX1, RUNX1T1, SALL1, SATB2, SAV1, SBNO2, SCNN1G, SDHAF3, SEH1L, SEM1, SEMA3A, SEMA3D, SEMA3E, SEMA6D, SEPTIN11, SEPTIN5, SEPTIN9, SERPINC1, SERTAD2, SETBP1, SF3A3, SFRP4, SGCA, SGIP1, SH3RF3, SHBG, SHLD1, SIRAL2, SLC14A2, SLC1A3, SLC27A5, SLC28A1, SLC29A1, SLC37A2, SLC38A9, SLC4A2, SLC4A4, SLC5A11, SLC8A1, SLCO1B1, SLX4IP, SMAD3, SMAD7, SMAD9, SMARCAD1, SMARCD3, SMG1, SMG6, SMOC1, SNX13, SNX29, SOBP, SORL1, SOST, SOX5, SOX6, SP7, SPACDR, SPAG9, SPATA13, SPG7, SPIDR, SPIN3, SPTBN1, SRP54, SSPN, STARD3NL, STAT5A, STK10, STK3, SULT1E1, SUPT3H, SYN2, SYN3, SYNE1, SYNPO2, TACR3, TANC1, TBX15, TBX3, TBX4, TBXAS1, TCF4, TCF7L1, TCF7L2, TCIRG1, TEAD1, TENT5A, TET2, TGFA, TGFB2, TGFBR2, TGFBR3, THADA, THBS3, THRB, TIAM2, TIMP2, TLE3, TLK2, TMED10, TMEM119, TMEM135, TMEM18, TMEM26, TMEM263, TMEM43, TMEM92, TMT1A, TMTC2, TNFRSF11A, TNFRSF11B, TNFRSF19, TNFSF11, TPCN2, TRABD2B, TRIB2, TRIM2, TRIM27, TRIM71, TRMT11, TRPC4AP, TRPS1, TSPAN12, TSPAN9, TULP4, TXLNB, TXNDC9, UBAP2, UBE2E3, UBE2L3, UBE3D, UROC1, USP3, USP36, USP8, VAPA, VEGFA, VPS13B, VTI1A, VTN, WIPF3, WLS, WNT1, WNT16, WNT2B, WNT4, WNT7B, WWC2, XRCC4, XRN1, YAP1, ZAN, ZBED4, ZBTB10, ZBTB17, ZBTB25, ZBTB38, ZBTB40, ZBTB7C, ZCCHC24, ZFAT, ZFHX3, ZFP36L2, ZHX3, ZNF318, ZNF366, ZNF423, ZNF436, ZNF438, ZNF460, ZNF469, ZNF484, ZNF638, ZNF689, ZNF704, ZNF75A, ZNF783, ZNF800, ZNF827, ZNRF3, ZZEF1
Column: NIHMS80397-supplement-Supplementary_Tables.xlsx-Supplementary_Table_2-Unnamed_5
Caption: Biobank full release White British individuals (55% female) for an eBMD GWAS (Online Methods, **Supplementary Table 1**)

Genes (234): ABCF2, ABO, ABR, ACKR5, ACTRT2, AFF1, AHNAK, ANAPC1, ANKFN1, AP1B1, AQP1, ARHGAP24, ARHGAP25, ARHGAP26, ARID1A, ATAD1, ATG7, ATXN7L1, AXIN1, AXIN2, B4GALNT3, BAHCC1, BARX1, BAZ1A, BCAS3, BMP2, BMP4, BMP5, BNC2, BTBD16, C11orf58, CACNA1C, CADM1, CCDC170, CCDC34, CD109, CD68, CDH6, CDK15, CHPF2, CLDN14, CMIP, COLEC10, CPED1, CPN1, CRADD, CREB5, CRTC3, CSF1, CSNK1G3, CTNNB1, CYP19A1, DAB2, DCDC1, DDB2, DDN, DENND2B, DICER1, DLX5, DMP1, DNM3, DOCK9, DOT1L, DUSP5, EMP1, EN1, EPB41L2, EPDR1, ERC2, ERG, ESR1, EYA1, EYA2, EYA4, FADS2, FAM133B, FAM3C, FAM9B, FGFRL1, FMN2, FOSB, FRZB, FTO, FZD7, GFRAL, GLDN, GPC6, GRB10, HABP2, HDAC5, HHAT, HLA-A, HMGCLL1, HNRNPUL1, HOXA11, ICA1L, IDUA, IGFBP7, INPP5A, INSC, INSIG2, IRS2, IRX5, ITCH, JAG1, JAZF1, JHY, JUP, KCNE2, KCNMA1, KLF12, KLF4, KLF6, KLHL42, KREMEN1, L3MBTL3, LEKR1, LGR4, LINC02210-CRHR1, LRP4, LRP5, MAFB, MARK3, MBL2, MECOM, MED13L, MEOX2, MEPE, MIMS1, MLPH, MMP14, MPDZ, MPP7, MRPL28, MS4A6A, MTOR, NAA38, NAV3, NCAM1, NDP, NFATC1, NGEF, NIBAN2, NTN1, OTUD4, PAPPA, PCNX3, PDE7B, PDGFC, PDHX, PHF2, PHLDB1, PKD2L1, PKDCC, PKN2, PLEKHG4, PLPP1, PLPPR3, PLXDC2, PPP1CB, PRRX1, PRSS23, PTCH1, PTX4, RAB11FIP4, RAB18, RARB, RASGRF2, RERE, RGS9, RHPN2, RIN3, RMND1, RPS6KA5, RREB1, RSPO3, SBNO2, SEM1, SEMA3E, SEPTIN5, SEPTIN9, SF3A3, SFRP4, SLC1A3, SLC4A4, SLC8A1, SLX4IP, SMAD3, SMAD9, SMARCAD1, SMG6, SMOC1, SOST, SOX6, SP7, SPEN, SPTBN1, SSH2, STARD3NL, SUN2, SUPT3H, SUSD5, SYNE1, TANC1, TBX15, TBX3, TCF7L1, TCF7L2, THADA, TLE3, TMEM135, TMEM18, TMEM263, TMEM92, TNFRSF11A, TNFRSF11B, TNFSF11, TOM1L2, TPCN2, TRPS1, UBE3D, USP3, USP31, WNT1, WNT16, WNT2B, WNT4, XBP1, XKR9, ZBTB40, ZKSCAN5, ZNF638, ZNF800, ZNF827
Column: NIHMS80397-supplement-Supplementary_Tables.xlsx-Supplementary_Table_2-Unnamed_28
Caption: Biobank full release White British individuals (55% female) for an eBMD GWAS (Online Methods, **Supplementary Table 1**)

Genes (422): ABO, ABR, ABRAXAS2, ACTRT2, ADAM12, ADAMTS14, ADAMTS6, ADAMTSL1, ADCY5, ADCY9, ADGRD1, ADH1B, AGAP2, AHNAK, AMZ1, ANAPC1, ANK3, ANKFN1, ANKRD7, APC, AQP1, ARHGAP15, ARHGAP24, ARHGAP26, ARHGEF11, ARID1A, ARID1B, ARL14EP, ARRDC2, ARSB, ATXN10, ATXN7L1, AXIN1, AXL, B4GALNT3, BAD, BANF2, BAZ1A, BCAS3, BCL11A, BICC1, BIN3, BMP4, BMP5, BNC2, BTBD16, C10orf67, C14orf39, CABLES1, CADM1, CALCRL, CAMSAP2, CAPZB, CATSPER3, CCDC91, CCR1, CD109, CDH6, CDK6, CELSR2, CGB7, CHD4, CMIP, CNOT4, COL11A1, COL1A2, CORO6, COTL1, COX4I2, CRADD, CRB1, CSNK1G3, CTLA4, CTNNB1, CTPS1, CYB5B, CYBRD1, CYFIP1, CYP19A1, CYP26A1, CYP3A7-CYP3A51P, DAAM2, DAB2, DENND2B, DEPTOR, DGKG, DHRS12, DICER1, DISP1, DLC1, DLG1, DLX5, DNM3, DNMT3A, DOCK8, DOCK9, DPYD, DUSP5, E2F1, EBF1, EHD4, EMP1, EMP2, EN1, ENDOD1, EPB41L2, EPHA4, ERC2, ESR1, ETFA, EXOSC10, EYA1, EYA2, EYA4, FABP6, FAM111A, FAM168A, FAM174A, FAM227A, FAM9B, FAT1, FAT3, FBN2, FBXL2, FBXW4, FBXW5, FGFRL1, FHOD3, FLCN, FLI1, FMN2, FMNL2, FOSB, FOXK1, FOXK2, FOXN3, FRMD7, FRS2, FRZB, FZD7, GARRE1, GHR, GJA1, GNG7, GNRH1, GPAT3, GPC6, GRB10, GTF2I, H4C3, HCN4, HDAC4, HECW2, HHAT, HIPK1, HLA-A, HOXD11, HRH1, HS3ST3B1, HS6ST1, HSPA4, IGDCC4, IKZF2, INPP5A, INSC, IQGAP1, IRF2BP2, IRS1, IRS2, IRX5, ITGA1, ITGA9, ITGB5, ITIH4, ITK, ITPR2, JAZF1, JUP, KCNE2, KCNMA1, KDR, KIAA1549, KIAA1614, KIAA1671, KICS2, KIF25, KLF11, KLF12, KLF4, KLF6, KLF9, KLHL17, KLHL38, KREMEN1, LCORL, LEKR1, LITAF, LLGL2, LNX1, LPAR3, LRMDA, LRP4, LRP5, LRRC1, LRRC8C, LTBP3, MACF1, MARCHF2, MARK3, MATCAP1, MBL2, MBNL1, MC4R, MCPH1, MED13L, MEIS1, MEOX2, MEPE, MGMT, MGP, MICA, MIMS1, MKLN1, MLPH, MMP14, MMP16, MPDZ, MRPS28, MS4A6A, MSH6, MSMO1, MTA1, MUSK, MYH9, N4BP2L2, NAA38, NAB1, NAV3, NDP, NEGR1, NEK6, NFE2L1, NFIA, NFIX, NGEF, NIBAN2, NOS1AP, NPR2, NT5C2, NTN1, OTUD4, OTUD7B, PALMD, PAPSS2, PCNT, PDE7B, PDE8A, PDGFC, PDHX, PHF13, PHLDB1, PIEZO1, PJA2, PKD2L1, PKN2, PKNOX2, PLAG1, PLEKHM3, PLPP1, PLPP3, PLXDC2, PPARD, PPCDC, PPM1H, PPP1CB, PPP6R2, PRELID1, PRKAR2A, PRKCE, PRKD2, PRKD3, PRRX1, PRXL2A, PSEN2, PSMB3, PTCH1, PTPRD, PTPRJ, QNG1, RAB11FIP4, RAB18, RAB28, RAB35, RAB5A, RAD51B, RANGAP1, RARB, RASGRF2, RBM5, RBMS3, RBPJ, RERE, REST, RFX2, RGS9, RHOJ, RHPN2, RIPK3, RPS6KA5, RREB1, RSPO2, RSPO3, RUNX1T1, SAV1, SBNO2, SCNN1G, SEMA3D, SEMA3E, SEMA6D, SEPTIN11, SEPTIN5, SEPTIN9, SERPINC1, SERTAD2, SETBP1, SF3A3, SGIP1, SH3RF3, SLC1A3, SLC27A5, SLC4A2, SLC4A4, SLC5A11, SLC8A1, SLCO1B1, SMAD3, SMAD7, SMAD9, SMARCAD1, SMG1, SMG6, SMOC1, SNX13, SOBP, SOST, SOX5, SP7, SPATA13, SPIDR, SPIN3, SPTBN1, STARD3NL, STK10, STK3, SULT1E1, SUPT3H, SYN3, SYNPO2, TACR3, TANC1, TBX15, TBX3, TCF4, TCF7L1, TCF7L2, TEAD1, TENT5A, TET2, TGFA, TGFBR2, TGFBR3, THADA, THBS3, THRB, TIAM2, TLE3, TMED10, TMEM119, TMEM135, TMEM18, TMEM263, TMEM43, TMEM92, TMT1A, TMTC2, TNFRSF11A, TNFRSF11B, TRABD2B, TRIB2, TRIM2, TRIM27, TRPS1, TULP4, TXLNB, UBAP2, UBE2E3, UBE2L3, UBE3D, UROC1, USP3, VPS13B, WIPF3, WLS, WNT1, WNT16, WNT2B, WWC2, XRCC4, YAP1, ZBTB17, ZBTB25, ZBTB38, ZBTB40, ZCCHC24, ZFAT, ZFHX3, ZHX3, ZNF460, ZNF689, ZNF783, ZNF800, ZZEF1
Column: NIHMS80397-supplement-Supplementary_Tables.xlsx-Supplementary_Table_2-Unnamed_33
Caption: Biobank full release White British individuals (55% female) for an eBMD GWAS (Online Methods, **Supplementary Table 1**)

Genes (687): ABO, ABR, ABRAXAS2, ACHE, ACKR3, ACSF2, ACTL7B, ACTR2, ACTRT2, ACYP2, ADAM12, ADAMTS14, ADAMTS6, ADAMTSL1, ADCY5, ADCY9, ADGRD1, ADH1B, AFF1, AGAP2, AGMO, AHCY, AHNAK, AIF1, AKAP12, ALPL, AMZ1, ANAPC1, ANAPC4, ANK3, ANKFN1, ANKRD7, ANXA13, AP1B1, APC, APOLD1, AQP1, ARF3, ARHGAP15, ARHGAP18, ARHGAP24, ARHGAP25, ARHGAP26, ARHGEF11, ARID1A, ARID1B, ARID5B, ARL14EP, ARRDC2, ARSB, ASRGL1, ASTN2, ASXL2, ATF7, ATXN10, ATXN7L1, AURKAIP1, AXIN1, AXIN2, AXL, B4GALNT3, BAD, BAHCC1, BANF2, BAZ1A, BCAS3, BCL11A, BCL2, BCL2L11, BICC1, BIN3, BMP2, BMP4, BMP5, BMPR1B, BNC2, BTBD16, C10orf67, C11orf58, C14orf39, C2CD2L, CABLES1, CACNA1C, CADM1, CALCRL, CAMSAP2, CAPZB, CATSPER3, CCDC170, CCDC34, CCDC6, CCDC91, CCR1, CD109, CDH6, CDK15, CDK2AP1, CDK6, CELSR1, CELSR2, CES3, CGB7, CHD4, CIMIP6, CLDN14, CLIC4, CLIC5, CLMP, CLYBL, CMIP, CNOT4, CNTLN, COL11A1, COL1A1, COL1A2, COL21A1, COL6A3, COLEC10, CORO6, CORO7-PAM16, COTL1, COX4I2, CPEB4, CPED1, CPLX1, CPN1, CRADD, CRB1, CREB5, CREBBP, CRPPA, CSNK1G3, CTLA4, CTNNB1, CTPS1, CTTNBP2NL, CYB5B, CYBRD1, CYFIP1, CYLD, CYP19A1, CYP26A1, CYP26B1, CYP3A7-CYP3A51P, DAAM2, DAB2, DCAKD, DCDC1, DCN, DDN, DENND1A, DENND2B, DEPTOR, DGKB, DGKG, DHRS12, DICER1, DISP1, DLC1, DLG1, DLX5, DMP1, DNM3, DNMT3A, DOCK8, DOCK9, DOT1L, DPP8, DPYD, DST, DUSP5, DYNC1I1, E2F1, EBF1, EEF2K, EHD4, EIF3E, EMP1, EMP2, EN1, ENDOD1, EPB41L2, EPDR1, EPHA4, EPS8L3, EPSTI1, ERC2, ERG, ERLIN1, ERO1A, ESR1, ETFA, EVX1, EXOC3L2, EXOSC10, EYA1, EYA2, EYA4, FABP6, FAM110D, FAM111A, FAM168A, FAM174A, FAM227A, FAM234A, FAM3C, FAM9B, FAR2, FAT1, FAT3, FBLIM1, FBLN5, FBN2, FBXL2, FBXW4, FBXW5, FCHO2, FERD3L, FGFRL1, FHOD3, FLCN, FLI1, FMN2, FMNL2, FOSB, FOXC1, FOXK1, FOXK2, FOXN3, FOXO1, FOXQ1, FRMD7, FRS2, FRZB, FTO, FXYD4, FZD7, GARRE1, GAS1, GAS7, GFRAL, GHR, GJA1, GLDN, GLIS2, GMDS, GNG7, GNRH1, GORAB, GPAT3, GPATCH1, GPBAR1, GPC6, GRB10, GTF2I, H4C3, HAO1, HCN4, HDAC4, HDAC5, HECW2, HHAT, HHIP, HIPK1, HIVEP3, HLA-A, HMGA2, HMGCLL1, HOXA11, HOXC9, HOXD11, HRH1, HS3ST3B1, HS6ST1, HSPA4, IDUA, IGDCC4, IGF2BP2, IKZF2, INPP5A, INSC, INSIG2, IQGAP1, IRF2BP2, IRS1, IRS2, IRX5, ISL1, ISYNA1, ITGA1, ITGA9, ITGB5, ITIH4, ITK, ITPR2, JAG1, JAZF1, JUP, KAT5, KCND2, KCNE2, KCNMA1, KDF1, KDR, KIAA1549, KIAA1614, KIAA1671, KIAA2012, KICS2, KIF25, KLF11, KLF12, KLF2, KLF4, KLF6, KLF9, KLHL17, KLHL38, KMT2D, KREMEN1, L3MBTL3, LCORL, LDB3, LEKR1, LGR4, LHX9, LIF, LINC02210-CRHR1, LITAF, LLGL2, LMX1B, LNX1, LPAR3, LRFN2, LRMDA, LRP4, LRP5, LRP6, LRRC1, LRRC8C, LTBP3, LUC7L, MACF1, MAP2K2, MAP4K5, MARK3, MATCAP1, MBL2, MBNL1, MC4R, MCPH1, MED13L, MEIS1, MEOX2, MEPE, MERTK, MGMT, MGP, MICA, MICALL1, MIMS1, MKLN1, MKX, MLPH, MMD, MMP14, MMP16, MMP2, MMP9, MPDZ, MPP7, MRC2, MRPS28, MS4A6A, MSH6, MSMO1, MSRB3, MTA1, MTCL3, MUSK, MYH9, MYLK4, MYO1A, MYRF, N4BP2L2, NAA38, NAB1, NAGLU, NAV1, NAV3, NCAM1, NDP, NEBL, NEGR1, NEK6, NFAT5, NFATC1, NFE2L1, NFIA, NFIC, NFIX, NGEF, NIBAN2, NOS1AP, NPR2, NRAP, NT5C2, NTN1, NUFIP2, NXN, ODAD2, OSM, OTUD4, OTUD7B, PALMD, PAPSS2, PCGF3, PCNT, PCNX3, PCOLCE2, PDE7B, PDE8A, PDGFC, PDHX, PELO, PEX14, PGS1, PHF13, PHF2, PHLDB1, PIEZO1, PJA2, PKD1, PKD2L1, PKDCC, PKN2, PKNOX2, PLAG1, PLB1, PLEKHM3, PLPP1, PLPP3, PLPPR3, PLXDC2, POLG2, POLR1F, POLR2A, PPARD, PPARG, PPCDC, PPM1H, PPP1CB, PPP6R2, PRELID1, PRKAR2A, PRKCE, PRKD2, PRKD3, PRPF40A, PRRX1, PRSS23, PRXL2A, PSEN2, PSMB3, PTCH1, PTPDC1, PTPRD, PTPRJ, PTPRZ1, PTS, PTX4, PXK, QNG1, RAB11FIP3, RAB11FIP4, RAB18, RAB28, RAB35, RAB5A, RAD51B, RANGAP1, RAP1GAP, RARB, RASGRF2, RASSF8, RBM5, RBMS3, RBPJ, RERE, REST, RFNG, RFX2, RGCC, RGMA, RGS9, RHCE, RHOJ, RHPN2, RIPK3, RIPOR1, RNF212, RPRM, RPS12, RPS6KA5, RREB1, RSL1D1, RSPO2, RSPO3, RUNX1, RUNX1T1, SALL1, SATB2, SAV1, SBNO2, SCNN1G, SDHAF3, SEH1L, SEM1, SEMA3A, SEMA3D, SEMA3E, SEMA6D, SERPINC1, SERTAD2, SETBP1, SF3A3, SFRP4, SGCA, SGIP1, SH3RF3, SHBG, SHLD1, SIRAL2, SLC14A2, SLC1A3, SLC27A5, SLC28A1, SLC29A1, SLC37A2, SLC38A9, SLC4A2, SLC4A4, SLC5A11, SLC8A1, SLCO1B1, SLX4IP, SMAD3, SMAD7, SMAD9, SMARCAD1, SMARCD3, SMG1, SMG6, SMOC1, SNX13, SNX29, SOBP, SORL1, SOST, SOX5, SOX6, SP7, SPACDR, SPAG9, SPATA13, SPG7, SPIDR, SPIN3, SPTBN1, SRP54, SSPN, STARD3NL, STAT5A, STK10, STK3, SULT1E1, SUPT3H, SYN2, SYN3, SYNE1, SYNPO2, TACR3, TANC1, TBX15, TBX3, TBX4, TBXAS1, TCF4, TCF7L1, TCF7L2, TCIRG1, TEAD1, TENT5A, TET2, TGFA, TGFB2, TGFBR2, TGFBR3, THADA, THBS3, THRB, TIAM2, TIMP2, TLE3, TLK2, TMED10, TMEM119, TMEM135, TMEM18, TMEM26, TMEM263, TMEM43, TMEM92, TMT1A, TMTC2, TNFRSF11A, TNFRSF11B, TNFRSF19, TNFSF11, TPCN2, TRABD2B, TRIB2, TRIM2, TRIM27, TRIM71, TRMT11, TRPC4AP, TRPS1, TSPAN12, TSPAN9, TULP4, TXLNB, TXNDC9, UBAP2, UBE2E3, UBE2L3, UBE3D, UROC1, USP3, USP36, USP8, VAPA, VEGFA, VPS13B, VTI1A, VTN, WIPF3, WLS, WNT1, WNT16, WNT2B, WNT4, WNT7B, WWC2, XRCC4, XRN1, YAP1, ZAN, ZBED4, ZBTB10, ZBTB17, ZBTB25, ZBTB38, ZBTB40, ZBTB7C, ZCCHC24, ZFAT, ZFHX3, ZFP36L2, ZHX3, ZNF318, ZNF366, ZNF423, ZNF436, ZNF438, ZNF460, ZNF469, ZNF484, ZNF638, ZNF689, ZNF704, ZNF75A, ZNF783, ZNF800, ZNF827, ZNRF3, ZZEF1
Column: NIHMS80397-supplement-Supplementary_Tables.xlsx-Supplementary_Table_3-Unnamed_5
Caption: Biobank full release White British individuals (55% female) for an eBMD GWAS (Online Methods, **Supplementary Table 1**)

Genes (12): AQP1, CCDC170, FGFRL1, MBL2, MIMS1, PPP6R3, RSPO3, SLC8A1, SOST, STARD3NL, TMEM135, WNT16
Column: NIHMS80397-supplement-Supplementary_Tables.xlsx-Supplementary_Table_4-Unnamed_5; NIHMS80397-supplement-Supplementary_Tables.xlsx-Supplementary_Table_4-Unnamed_36
Caption: Biobank full release White British individuals (55% female) for an eBMD GWAS (Online Methods, **Supplementary Table 1**)

Genes (693): ABO, ABR, ABRAXAS2, ACHE, ACKR3, ACSF2, ACTL7B, ACTR2, ACTRT2, ACYP2, ADAM12, ADAMTS14, ADAMTS6, ADAMTSL1, ADCY5, ADCY9, ADGRD1, ADH1B, AFF1, AGAP2, AGMO, AHCY, AHNAK, AIF1, AKAP12, ALPL, AMZ1, ANAPC1, ANAPC4, ANK3, ANKFN1, ANKRD7, ANXA13, AP1B1, APC, APOLD1, AQP1, ARF3, ARHGAP15, ARHGAP18, ARHGAP24, ARHGAP25, ARHGAP26, ARHGEF11, ARID1A, ARID1B, ARID5B, ARL14EP, ARRDC2, ARSB, ASRGL1, ASTN2, ASXL2, ATF7, ATXN10, ATXN7L1, AURKAIP1, AXIN1, AXIN2, AXL, B4GALNT3, BAD, BAHCC1, BANF2, BAZ1A, BCAS3, BCL11A, BCL2, BCL2L11, BICC1, BIN3, BMP2, BMP4, BMP5, BMPR1B, BNC2, BTBD16, C10orf67, C11orf58, C14orf39, C2CD2L, CABLES1, CACNA1C, CADM1, CALCRL, CAMSAP2, CAPZB, CATSPER3, CCDC170, CCDC34, CCDC6, CCDC91, CCR1, CD109, CDH6, CDK15, CDK2AP1, CDK6, CELSR1, CELSR2, CES3, CGB7, CHD4, CIMIP6, CLDN14, CLIC4, CLIC5, CLMP, CLYBL, CMIP, CNOT4, CNTLN, COL11A1, COL1A1, COL1A2, COL21A1, COL6A3, COLEC10, CORO6, CORO7-PAM16, COTL1, COX4I2, CPEB4, CPED1, CPLX1, CPN1, CRADD, CRB1, CREB5, CREBBP, CRPPA, CSNK1G3, CTLA4, CTNNB1, CTPS1, CTTNBP2NL, CYB5B, CYBRD1, CYFIP1, CYLD, CYP19A1, CYP26A1, CYP26B1, CYP3A7-CYP3A51P, DAAM2, DAB2, DCAKD, DCDC1, DCN, DDN, DENND1A, DENND2B, DEPTOR, DGKB, DGKG, DHRS12, DICER1, DISP1, DLC1, DLG1, DLX5, DMP1, DNM3, DNMT3A, DOCK8, DOCK9, DOT1L, DPP8, DPYD, DST, DUSP5, DYNC1I1, E2F1, EBF1, EEF2K, EHD4, EIF3E, EMP1, EMP2, EN1, ENDOD1, EPB41L2, EPDR1, EPHA4, EPS8L3, EPSTI1, ERC2, ERG, ERLIN1, ERO1A, ESR1, ETFA, EVX1, EXOC3L2, EXOSC10, EYA1, EYA2, EYA4, FABP6, FAM110D, FAM111A, FAM168A, FAM174A, FAM227A, FAM234A, FAM3C, FAM9B, FAR2, FAT1, FAT3, FBLIM1, FBLN5, FBN2, FBXL2, FBXW4, FBXW5, FCHO2, FERD3L, FGFRL1, FHOD3, FKBP4, FLCN, FLI1, FMN2, FMNL2, FOSB, FOXC1, FOXK1, FOXK2, FOXN3, FOXO1, FOXQ1, FRMD7, FRS2, FRZB, FTO, FXYD4, FZD7, GARRE1, GAS1, GAS7, GFRAL, GHR, GJA1, GLDN, GLIS2, GMDS, GNG7, GNRH1, GORAB, GPAT3, GPATCH1, GPBAR1, GPC6, GRB10, GTF2I, H4C3, HAO1, HCN4, HDAC4, HDAC5, HECW2, HHAT, HHIP, HIPK1, HIVEP3, HLA-A, HMGA2, HMGCLL1, HOXA11, HOXC9, HOXD11, HRH1, HS3ST3B1, HS6ST1, HSPA4, IDUA, IGDCC4, IGF2BP2, IKZF2, INPP5A, INSC, INSIG2, IQGAP1, IRF2BP2, IRS1, IRS2, IRX5, ISL1, ISYNA1, ITGA1, ITGA9, ITGB5, ITIH4, ITK, ITPR2, JAG1, JAZF1, JUP, KAT5, KCND2, KCNE2, KCNMA1, KDF1, KDR, KIAA1549, KIAA1614, KIAA1671, KIAA2012, KICS2, KIF25, KLF11, KLF12, KLF2, KLF4, KLF6, KLF9, KLHL17, KLHL38, KMT2D, KREMEN1, L3MBTL3, LCORL, LDB3, LEKR1, LGR4, LHX9, LIF, LINC02210-CRHR1, LITAF, LLGL2, LMX1B, LNX1, LPAR3, LRFN2, LRMDA, LRP4, LRP5, LRP6, LRRC1, LRRC8C, LTBP3, LUC7L, MACF1, MAP2K2, MAP4K5, MARCHF2, MARK3, MATCAP1, MBL2, MBNL1, MC4R, MCM8, MCPH1, MED13L, MEIS1, MEOX2, MEPE, MERTK, MGMT, MGP, MICA, MICALL1, MIMS1, MKLN1, MKX, MLPH, MMD, MMP14, MMP16, MMP2, MMP9, MPDZ, MPP7, MRC2, MRPS28, MS4A6A, MSH6, MSMO1, MSRB3, MTA1, MTCL3, MUSK, MYH9, MYLK4, MYO1A, MYRF, N4BP2L2, NAA38, NAB1, NAGLU, NAV1, NAV3, NCAM1, NDP, NEBL, NEGR1, NEK6, NFAT5, NFATC1, NFE2L1, NFIA, NFIC, NFIX, NGEF, NIBAN2, NOS1AP, NPR2, NRAP, NT5C2, NTN1, NUFIP2, NXN, ODAD2, OSM, OTUD4, OTUD7B, PALMD, PAPSS2, PCGF3, PCNT, PCNX3, PCOLCE2, PDE7B, PDE8A, PDGFC, PDHX, PELO, PEX14, PGS1, PHF13, PHF2, PHLDB1, PIEZO1, PJA2, PKD1, PKD2L1, PKDCC, PKN2, PKNOX2, PLAG1, PLB1, PLEKHM3, PLPP1, PLPP3, PLPPR3, PLXDC2, POLG2, POLR1F, POLR2A, PPARD, PPARG, PPCDC, PPM1H, PPP1CB, PPP6R2, PRELID1, PRKAR2A, PRKCE, PRKD2, PRKD3, PRPF40A, PRRX1, PRSS23, PRXL2A, PSEN2, PSMB3, PTCH1, PTPDC1, PTPRD, PTPRJ, PTPRZ1, PTS, PTX4, PXK, QNG1, RAB11FIP3, RAB11FIP4, RAB18, RAB28, RAB35, RAB5A, RAD51B, RANGAP1, RAP1GAP, RARB, RASGRF2, RASSF8, RBM5, RBMS3, RBPJ, RERE, REST, RFNG, RFX2, RGCC, RGMA, RGS9, RHCE, RHOJ, RHPN2, RIPK3, RIPOR1, RNF212, RPRM, RPS12, RPS6KA5, RREB1, RSL1D1, RSPO2, RSPO3, RUNX1, RUNX1T1, SALL1, SATB2, SAV1, SBNO2, SCNN1G, SDHAF3, SEH1L, SEM1, SEMA3A, SEMA3D, SEMA3E, SEMA6D, SEPTIN11, SEPTIN5, SEPTIN9, SERPINC1, SERTAD2, SETBP1, SF3A3, SFRP4, SGCA, SGIP1, SH3RF3, SHBG, SHLD1, SIRAL2, SLC14A2, SLC1A3, SLC27A5, SLC28A1, SLC29A1, SLC37A2, SLC38A9, SLC4A2, SLC4A4, SLC5A11, SLC8A1, SLCO1B1, SLX4IP, SMAD3, SMAD7, SMAD9, SMARCAD1, SMARCD3, SMG1, SMG6, SMOC1, SNX13, SNX29, SOBP, SORL1, SOST, SOX5, SOX6, SP7, SPACDR, SPAG9, SPATA13, SPG7, SPIDR, SPIN3, SPTBN1, SRP54, SSPN, STARD3NL, STAT5A, STK10, STK3, SULT1E1, SUPT3H, SYN2, SYN3, SYNE1, SYNPO2, TACR3, TANC1, TBX15, TBX3, TBX4, TBXAS1, TCF4, TCF7L1, TCF7L2, TCIRG1, TEAD1, TENT5A, TET2, TGFA, TGFB2, TGFBR2, TGFBR3, THADA, THBS3, THRB, TIAM2, TIMP2, TLE3, TLK2, TMED10, TMEM119, TMEM135, TMEM18, TMEM26, TMEM263, TMEM43, TMEM92, TMT1A, TMTC2, TNFRSF11A, TNFRSF11B, TNFRSF19, TNFSF11, TPCN2, TRABD2B, TRIB2, TRIM2, TRIM27, TRIM71, TRMT11, TRPC4AP, TRPS1, TSPAN12, TSPAN9, TULP4, TXLNB, TXNDC9, UBAP2, UBE2E3, UBE2L3, UBE3D, UROC1, USP3, USP36, USP8, VAPA, VEGFA, VPS13B, VTI1A, VTN, WIPF3, WLS, WNT1, WNT16, WNT2B, WNT4, WNT7B, WWC2, XRCC4, XRN1, YAP1, ZAN, ZBED4, ZBTB10, ZBTB17, ZBTB25, ZBTB38, ZBTB40, ZBTB7C, ZCCHC24, ZFAT, ZFHX3, ZFP36L2, ZHX3, ZNF318, ZNF366, ZNF423, ZNF436, ZNF438, ZNF460, ZNF469, ZNF484, ZNF638, ZNF689, ZNF704, ZNF75A, ZNF783, ZNF800, ZNF827, ZNRF3, ZZEF1
Column: NIHMS80397-supplement-Supplementary_Tables.xlsx-Supplementary_Table_7-Unnamed_5
Caption: Biobank full release White British individuals (55% female) for an eBMD GWAS (Online Methods, **Supplementary Table 1**)

Paper: PMC6358485 (part 1 of 2)
